Gene lists read by software from the paper's tables and supplementary files (Rummagene). Names were converted to human gene symbols, whatever the organism studied; row order is not kept.

Genes (28): EFCAB14, TDRD7, NEBL, FAM117B, SYCP2, CALHM1, WDR13, CACNA1E, CPXM1, CELF2, ZGPAT, OBSL1, GOLGA6B, BCOR, DMXL1, GRID2, C1orf174, RNF144B, TRIM41, APOC3, TTN, TERF2, GPT, ZNF440, MTHFSD, PNMA8B, DCC, SPEN
Column: peerj-09-11565-s008.xlsx-Table_S8-Unnamed_3
Caption: H37Rv strain (Fig. 3H). A list of suppressed proteins from these networks is provided (**Table S8**)  List of proteins suppressed during active infection of leukocytes with strains representing several lineages of M. tuberculosis  Click here for additional data file

Genes (29): DMXL1, GPT, CPXM1, ARL17B, TERF2, TDRD7, GRID2, TRIM41, WDR13, DCC, BCOR, TTN, OBSL1, PNMA8B, FAM117B, CACNA1E, NEBL, ZGPAT, EFCAB14, SPEN, RNF144B, C1orf174, CELF2, GOLGA6B, CALHM1, SYCP2, ZNF440, MTHFSD, APOC3
Column: peerj-09-11565-s008.xlsx-Table_S8-Unnamed_4

Genes (71): DOCK11, RYR2, GOLGA6B, RNASE4, TERF2, SAT2, PNMA8B, BCL9L, DIDO1, RNF144B, KIF15, GPT, FAM120C, SPEN, SVEP1, TDRD7, HNRNPM, SGK2, DMXL2, C1orf174, DMXL1, TTN, SGK3, TDRD10, RESF1, FER1L5, NEBL, USH1C, TNIP1, ITPK1, WDR13, MMP14, ERBIN, GPRIN2, MGMT, CCDC47, ZNF440, CIZ1, MTHFSD, CALHM1, ZGPAT, FKBP8, DCC, EFCAB14, RFTN1, ANO8, CPEB3, GRID2, CDHR5, OBSL1, AIFM3, LYN, CHD5, CPXM1, SYCP2, BRD10, FAM117B, TRIM41, ARL17B, ZNF541, BCAS3, CELF2, DPYSL3, APOC3, COBLL1, DCAF8, SPRTN, CACNA1E, PSTK, BCOR, TNFAIP3
Column: peerj-09-11565-s003.xlsx-Table_S3-Unnamed_3
Caption: suppressed in infection and sustained infection, and markers of infection clearance (Fig. 1 and **Table S3**)  List of proteins, classified by experimental stage and M. tuberculosis lineage, detected from leukocytes used in the experiments  Click here for additional data file

Genes (67): BCL9L, GRID2, DOCK11, OBSL1, FER1L5, CHD5, RNASE4, RESF1, CIZ1, CALHM1, SYCP2, SGK2, SPRTN, DCAF8, PSTK, GPT, MTHFSD, TERF2, ZGPAT, GOLGA6B, EFCAB14, TRIM41, APOC3, USH1C, BCAS3, DMXL1, CELF2, LYN, AIFM3, DMXL2, MMP14, BRD10, CCDC47, MGMT, SAT2, CACNA1E, TDRD10, ANO8, DIDO1, RFTN1, TTN, TNFAIP3, ZNF541, WDR13, COBLL1, TDRD7, SVEP1, FAM117B, FKBP8, DPYSL3, PNMA8B, DCC, TNIP1, SPEN, SGK3, BCOR, CPEB3, GPRIN2, HNRNPM, FAM120C, NEBL, RNF144B, C1orf174, RYR2, CPXM1, ZNF440, ERBIN
Column: peerj-09-11565-s003.xlsx-Table_S3-Unnamed_4

Genes (58): SGK3, TNFAIP3, GPRIN2, WDR13, SPEN, CACNA1E, MGMT, DMXL1, FKBP8, CPEB3, RFTN1, EFCAB14, CCDC47, BCAS3, FAM117B, DCAF8, DOCK11, TDRD7, GOLGA6B, HNRNPM, LYN, PSTK, APOC3, CPXM1, DMXL2, DIDO1, ZNF541, GPT, USH1C, MTHFSD, SYCP2, GRID2, CELF2, RESF1, RYR2, OBSL1, ERBIN, PNMA8B, TRIM41, RNF144B, SPRTN, FAM120C, SGK2, TTN, DCC, CALHM1, COBLL1, ZNF440, ZGPAT, SAT2, SVEP1, MMP14, TERF2, BCL9L, C1orf174, BCOR, RNASE4, NEBL
Column: peerj-09-11565-s005.xlsx-Table_S5-Unnamed_2
Caption: were 35 proteins (based on GI number) exhibiting enhanced expression during infection with Mtb (**Table S5**)  List of proteins expressed or suppressed during active infection and following clearance of M. tuberculosis  Click here for additional data file

Genes (62): ZGPAT, TNFAIP3, FKBP8, CPEB3, GRID2, WDR13, SYCP2, GOLGA6B, SAT2, SPRTN, GPRIN2, PSTK, C1orf174, RNF144B, NEBL, SPEN, BCOR, TRIM41, KIF15, RFTN1, ZNF541, LYN, DMXL2, HNRNPM, SGK2, OBSL1, CDHR5, ARL17B, DMXL1, CACNA1E, ERBIN, CELF2, SGK3, COBLL1, TERF2, GPT, SVEP1, ZNF440, USH1C, MMP14, PNMA8B, BCAS3, FAM120C, MTHFSD, CALHM1, CPXM1, DOCK11, FAM117B, DIDO1, BCL9L, TTN, CCDC47, APOC3, DCAF8, TDRD7, RYR2, EFCAB14, DCC, RESF1, ITPK1, MGMT, RNASE4
Column: peerj-09-11565-s005.xlsx-Table_S5-Unnamed_3

Genes (31): GPRIN2, FER1L5, CPEB3, ZNF541, RESF1, BCL9L, DCAF8, DIDO1, RNASE4, BCAS3, BRD10, TDRD10, SGK3, RYR2, TNFAIP3, LYN, ZGPAT, FAM120C, HNRNPM, CHD5, MMP14, DOCK11, SGK2, CIZ1, DMXL2, ERBIN, AIFM3, SAT2, DPYSL3, TNIP1, ANO8
Column: peerj-09-11565-s007.xlsx-Table_S7-Unnamed_3; peerj-09-11565-s007.xlsx-Table_S7-Unnamed_4
Caption: 3D. A list of proteins from these networks expressed during Mtb infection is provided (**Table S7**)  List of proteins detected during active infection of leukocytes with strains representing several lineages of M. tuberculosis  Click here for additional data file

Paper: PMC8180191
